Paper: PMC12132541
Gene lists read by software from the paper's tables and supplementary files (Rummagene). Names were converted to human gene symbols, whatever the organism studied; row order is not kept.

Column: NIHPP2025.05.08.652962v1-supplement-2.pdf-0-Unnamed_0
Genes (8): CD101 CD69 CXCR6 ITGA1 ITGAE JUNB PDCD1 PRDM1
